Paper: PMC7833372
Source: Rummagene, which extracts columns of genes from supplementary tables. Genes are given as human symbols even where the study used another organism, and not in the table's order.

Column: materials-14-00458.nxml--Formulation_Sample_Name
Caption: gel was obtained, and later used in the production of the biocomposites. Nine formulations (**Table 1**)  Sample name and composition of biocomposites based on bacterial cellulose and combined with starch and collagenBacterial CelluloseF1F2F3F4F5F6F7F8F9
Genes (7): F5, F7, F9, F3, F2, F8, ATP5PF
